Paper: PMC11641747
Source: Rummagene, which extracts columns of genes from supplementary tables. Genes are given as human symbols even where the study used another organism, and not in the table's order.

Column: ijms-25-12590.nxml-Table_A1-Gene_Name
Genes (35): CYCS CDKN1A DDB2 ATR SERPINE1 MDM2 RPRM CHEK1 SESN3 CCND3 ATM THBS1 SESN2 APAF1 EI24 CCNE2 RRM2B CDK6 SFN PMAIP1 CDK4 BAX MDM4 TP53I3 CDKN2A CCNB3 IGFBP3 CCNB1 GTSE1 SHISA5 CCNG2 PIDD1 GADD45G BID PPM1D

Column: ijms-25-12590.nxml-Table_7-Gene_Name
Genes (8): RBL2 CCNB3 CDKN1C STAG1 PLK1 GADD45G EP300 PRKDC

Column: ijms-25-12590.nxml-Table_9-Gene_Name
Genes (25): CARD16 ERBIN TAB3 PLA2G4D IGFBP3 CALML6 APAF1 CCNB3 TLR4 RBL2 IRF7 GADD45G RIPK3 EIF4EBP1 ITPR2 SERPINE1 PKN2 IL1RAP TXNIP H2AC25 TGFB2 TGFBR1 FTL SQSTM1 IRF3

Column: ijms-25-12590.nxml-Table_10-Gene_Name
Genes (21): F3 PTAFR ENG MMP9 ENO2 BNIP3 EGFR PDGFB SLC6A6 REL MYLK TREM1 NFKB2 RELB SERPINE1 TRAF1 DUSP1 REV3L AHCTF1 PTGS2 BLNK
